Paper: PMC11719447
Gene lists read by software from the paper's tables and supplementary files (Rummagene). Names were converted to human gene symbols, whatever the organism studied; row order is not kept.

Column: sj-docx-1-tan-10.1177_17562864241309811.docx-0-Degree; sj-docx-1-tan-10.1177_17562864241309811.docx-0-MCC
Genes (15): CCR5, CYP8B1, EGR2, FGF3, IFIT1, KRT78, MMP1, NPY, PRDX5, RPUSD2, SELP, SERPINB5, SERPIND1, VHL, VPS28

Column: sj-docx-1-tan-10.1177_17562864241309811.docx-0-MNC; sj-docx-1-tan-10.1177_17562864241309811.docx-0-DMNC
Genes (15): BABAM1, CCR5, CYP8B1, EGR2, FGF3, IFIT1, MMP1, NPY, PRDX5, SCG2, SELP, SERPINB5, SERPIND1, VIPR2, VPS28

Column: sj-docx-1-tan-10.1177_17562864241309811.docx-0-EPC
Genes (15): AADACL2, ACADL, CCR5, CYP8B1, EGR2, FGF3, IFIT1, KRT78, MMP1, NPY, SELP, SERPINB5, SERPIND1, TGM1, VHL
